Source: Rummagene, which extracts columns of genes from supplementary tables. Genes are given as human symbols even where the study used another organism, and not in the table's order.

Genes (42): U2AF2, DPP9, NUP98, SBNO2, TBC1D24, NME7, UQCR11, TBCEL, CWF19L2, MED26, PTPRK, P4HB, HMGB1, ACAD10, TAF1A, KDM2A, SMARCC1, ZBTB38, SMURF2, SACM1L, IQSEC2, FOXK2, TBL1XR1, PAN3, EHMT1, CCDC106, DNAJC7, PIP4K2B, MPDZ, SPAG16, ELMO2, NADK, LUC7L3, PLEKHA5, ZNF81, SPRED2, PGP, KDM4E, STAT3, KCNC2, ZNF335, GCOM1
Column: 1476-4598-13-120-S2.xlsx-In_vivo-InGeneName
Caption: DNA from the androgen-independent culture SVM-A in vitro samples post-selection recovered a total of **2**  Additional file 2: Table S1Proviral integration sites identified from both in vitro and in vivo androgen-independent samples. The in vitro androgen-independent culture SVM-A led to the identification of 21 unique integration sites. The in vivo androgen-independent subcutaneous (s.c.) tumors led to the identification of 54 unique integration sites. In total, 75 unique integration sites were identified  Click here for file

Genes (43): SLC35E1, ZNF81, IQSEC2, U2AF2, KDM4E, ACAD10, TIGD3, NADK, POLR2M, TBC1D3, PGP, HHIPL2, EPN1, UQCR11, TBC1D24, TECTA, GRK2, CHRNA10, SLC35H1, BLZF1, AEBP2, P4HB, NR4A2, PIP4K2B, MPDZ, FOXK2, SPRED2, SMURF2, KCNC2, DDX39A, SACM1L, CWF19L2, RASA2, STK11, EHMT1, HMGB1, HIVEP1, GPX4, ZNF335, SMARCC1, LUC7L3, STAT3, NKIRAS2
Column: 1476-4598-13-120-S2.xlsx-In_vivo-Closest_TSS_100kb

Genes (33): CCDC106, DHX30, NME7, BRAP, PKN1, CWC25, CHERP, ELMO2, PGAP2, TBC1D3C, GCOM1, PAN3, WDR45B, CAVIN1, U2AF2, ANKRD13D, GPD2, CSNK1E, KDM5C, SBNO2, ARHGDIA, SRSF8, TAF1A, E4F1, PCIF1, MBD3, DNAJC7, TBCEL, NTN3, MYDGF, POLR2E, SLC25A45, CEP95
Column: 1476-4598-13-120-S2.xlsx-In_vivo-2nd_closest_TSS_100kb

Genes (28): MED26, SSH3, BRICD5, KDM4D, MIA3, SBNO2, CCDC106, ZNF581, FRMD8, ANKRD40CL, MMP9, STAT5A, TMEM184B, CDH22, ALDH2, ZNF385C, CBARP, FLT3, MEX3D, DDX5, ARRDC1, ATP6V0C, CDK11A, ALYREF, NUP98, SLC6A20, TBC1D3H, DPP9
Column: 1476-4598-13-120-S2.xlsx-In_vivo-3rd_closest_TSS_100kb

Genes (13): IK, FOXN2, MGA, ATPAF1, TRPM4, SMG6, POLH, ANAPC2, PNPLA7, SHLD1, ZXDC, PEX14, NLGN1
Column: 1476-4598-13-120-S2.xlsx-In_vitro-InGeneName

Genes (15): FOXN2, SPMIP3, HIC1, UBE2G1, TAS2R46, ATIC, RP2, PEX14, MOB3C, CHGB, TRPM4, ZXDC, GTPBP2, SSNA1, NSMF
Column: 1476-4598-13-120-S2.xlsx-In_vitro-Closest_TSS_100kb

Genes (14): MAPKBP1, ANAPC2, UROC1, MAD2L1BP, HRC, IK, DFFA, ABCA12, TAS2R43, ATPAF1, ENTPD8, SPNS3, SLC9A7, SHLD1
Column: 1476-4598-13-120-S2.xlsx-In_vitro-2nd_closest_TSS_100kb

Genes (8): CHST13, PPFIA3, NDUFA2, POLH, TAS2R31, TMEM210, MGA, NOXA1
Column: 1476-4598-13-120-S2.xlsx-In_vitro-3rd_closest_TSS_100kb

Paper: PMC4098713
